Paper: PMC6984796 (part 13 of 16)
Source: Rummagene, which extracts columns of genes from supplementary tables. Genes are given as human symbols even where the study used another organism, and not in the table's order.

Column: Supplementary_Data2.xlsx-Hx_scr_DLD1-Homo_sapiens_hg19__Gene; Supplementary_Data2.xlsx-Hx_scr_DLD1-Gene_Cards; Supplementary_Data2.xlsx-Hx_scr_DLD1-gene_name_Homo_sapiens_hg19__Gene
Caption: expressed between siMB and MB+ control cells under equivalent oxygen conditions (Tables I and **SI**)
Genes (2039): AAGAB, AAK1, AAMP, AARS1, AATF, ABCA2, ABCA7, ABCB1, ABCC1, ABCC3, ABCE1, ABCF1, ABITRAM, ABR, ABTB2, ACAA1, ACAA2, ACADVL, ACAP2, ACAT2, ACBD3, ACD, ACER3, ACIN1, ACLY, ACOT13, ACOT7, ACOX1, ACP1, ACSL4, ACSS2, ACTB, ACTG1, ACTL6A, ACTN4, ACTR1A, ACTR5, ADAM15, ADAR, ADD1, ADD3, ADGRG1, ADGRG6, ADRM1, ADSL, AFDN, AGAP3, AGO2, AGO3, AGRN, AHCTF1, AHCY, AHCYL1, AHDC1, AHNAK, AHNAK2, AIFM2, AIP, AKAP17A, AKAP8L, AKAP9, AKR1A1, AKR1C3, ALDH18A1, ALDH1B1, ALDH2, ALDH3A1, ALDH9A1, ALDOA, ALG13, AMFR, AMOTL2, AMPD2, ANAPC11, ANGEL2, ANGPTL4, ANKIB1, ANKLE2, ANKRD13D, ANKRD17, ANKRD27, ANKS3, ANKZF1, ANLN, ANO10, ANO9, ANXA11, ANXA2, ANXA4, ANXA6, ANXA7, AP1B1, AP1G1, AP1M1, AP1M2, AP1S1, AP2A1, AP2A2, AP3B1, AP3M1, AP5Z1, APBA3, APBB2, APBB3, APEX1, APH1A, APMAP, APOBEC3B, APOL2, APP, ARCN1, AREG, ARF1, ARFGAP1, ARFGAP2, ARFGAP3, ARFGEF1, ARFGEF2, ARFGEF3, ARHGAP11A, ARHGAP17, ARHGAP29, ARHGAP35, ARHGAP5, ARHGEF1, ARHGEF12, ARHGEF16, ARL5A, ARMC5, ARMCX3, ARPC2, ARRDC4, ARSA, ASAH1, ASAP2, ASB6, ASCC2, ASCC3, ASMTL, ASNS, ASNSD1, ASPH, ASXL1, ATF6, ATG16L1, ATG2A, ATG4B, ATG9A, ATIC, ATL2, ATP11A, ATP11B, ATP13A3, ATP2B4, ATP2C2, ATP5F1B, ATP5MJ, ATP6AP2, ATP6V1A, ATP6V1C1, ATXN2L, ATXN3, AURKA, AURKB, AVL9, AXIN1, AXIN2, AZIN1, B2M, B3GNT2, B3GNT3, BACH1, BAG1, BAG6, BAIAP3, BAP1, BBS2, BCOR, BCR, BHLHE40, BIRC6, BLCAP, BLTP1, BLTP3B, BLVRA, BMAL2, BMP1, BMS1, BRD2, BRD4, BRF2, BROX, BRPF3, BRWD1, BRWD3, BSG, BSPRY, BTAF1, BTF3, BTF3L4, BTN2A1, BYSL, BZW1, C11orf24, C11orf68, C12orf76, C18orf21, C19orf33, C19orf53, C1orf174, C1orf52, C2CD2L, C3orf52, C5orf15, C6orf15, CACTIN, CALR, CALU, CAMK2N1, CAP1, CAPG, CAPN1, CAPN2, CAPN7, CAPN8, CAPRIN1, CAPRIN2, CAPZA2, CAPZB, CARNMT1, CARS1, CASC3, CASP7, CAVIN1, CBLC, CBR4, CBX3, CCDC12, CCDC137, CCDC14, CCDC174, CCDC22, CCDC47, CCDC50, CCDC57, CCDC6, CCDC9, CCDC90B, CCDC91, CCHCR1, CCNA2, CCNB1, CCNH, CCNI, CCNL1, CCNT2, CCS, CCT5, CCT6A, CCT7, CCT8, CCZ1B, CD2AP, CD63, CD99, CDA, CDC25B, CDC37L1, CDC42BPA, CDC42EP1, CDC73, CDCP1, CDH17, CDH3, CDK1, CDK11B, CDK13, CDK20, CDK7, CDK8, CDKN2AIP, CDR2L, CDT1, CDX2, CEBPB, CEBPZ, CELF1, CEMIP2, CEP350, CEP55, CEP70, CFAP36, CFAP68, CGGBP1, CHCHD10, CHD1, CHD1L, CHD2, CHD3, CHD4, CHD8, CHEK1, CHID1, CHMP5, CHMP7, CHORDC1, CHPF, CHPT1, CHSY1, CHTF18, CIAPIN1, CIBAR1, CIC, CKAP2, CLASRP, CLIC4, CLINT1, CLIP1, CLIP2, CLK2, CLPTM1, CLPTM1L, CLSTN1, CLSTN3, CMC2, CMPK1, CMTM6, CMTM7, CNDP2, CNOT1, CNOT12, CNOT4, CNPPD1, CNST, CNTROB, COASY, COBL, COG1, COG4, COG5, COG6, COLGALT1, COMMD10, COMMD2, COPRS, COPS2, COPS4, COPS7A, COPS8, COPZ1, COQ10B, COQ3, COQ4, COX10, COX4I1, CPA4, CPNE1, CPOX, CPPED1, CREBZF, CREG1, CRELD1, CRELD2, CREM, CRTC2, CRTC3, CRYBG2, CSF1R, CSGALNACT2, CSK, CSNK1D, CSNK1E, CSRNP1, CST7, CTBP1, CTCF, CTNNA1, CTNND1, CTSB, CTSH, CTU2, CUL2, CUX1, CWC15, CWC22, CWC25, CWC27, CWF19L2, CXXC1, CYBA, CYBRD1, CYC1, CYFIP1, CYP20A1, CYP2J2, CYP4F11, CYRIB, CYTH2, DAG1, DALRD3, DAPK3, DAXX, DBN1, DBP, DBT, DCAF11, DCAF12, DCAF13, DCAF6, DCP2, DCTN4, DCTN5, DDB1, DDHD2, DDOST, DDR1, DDRGK1, DDX1, DDX10, DDX18, DDX21, DDX24, DDX27, DDX3Y, DDX41, DDX52, DDX56, DDX6, DEK, DENND1C, DENND3, DENND5A, DERL2, DGAT1, DGKD, DGUOK, DHCR7, DHRSX, DHTKD1, DHX15, DHX30, DHX38, DIAPH1, DIS3, DLD, DMAC2, DNAAF5, DNAJA3, DNAJB11, DNAJB2, DNAJB9, DNAJC10, DNAJC5, DNHD1, DNM2, DNPEP, DNTTIP2, DOCK5, DOCK6, DOHH, DOK4, DPAGT1, DPF2, DPH7, DPM1, DPP7, DPYSL2, DSTN, DTX2, DUSP11, DUSP23, DUSP5, DUSP6, DYNC1H1, DYNC1LI2, DYNLL1, E2F5, E2F6, E4F1, EARS2, ECHS1, ECM1, EEF1B2, EEF1D, EFEMP2, EFHD1, EFNA1, EFTUD2, EGR1, EHBP1, EHBP1L1, EHD1, EHD4, EIF2AK2, EIF2AK4, EIF2B5, EIF3B, EIF3F, EIF3G, EIF4A2, EIF4E, EIF4G2, EIF4G3, EIF5, EIF5B, EIF6, EIPR1, ELAC2, ELF1, ELF2, ELF3, ELL2, ELMO3, ELOVL1, ELP4, EMG1, EML2, EML4, ENPP4, ENTPD4, ENTPD6, EP300, EPB41L4B, EPB41L5, EPC1, EPCAM, EPHA1, EPHA2, EPN2, EPRS1, EPS15, ERBB2, ERBB3, ERBIN, ERCC1, ERCC3, ERCC5, ERH, ERO1A, ESD, ESRP1, ESYT1, ESYT2, ETFA, ETNK1, EVI5, EXD2, EXD3, EXT1, EZR, F2RL1, F3, FAAP20, FAM110A, FAM114A1, FAM120A, FAM120AOS, FAM162A, FAM171B, FAM177A1, FAM193A, FAM193B, FAN1, FAR1, FARP1, FARSA, FASN, FASTKD4, FAT1, FBLIM1, FBXL15, FBXO2, FBXO34, FBXO42, FBXO7, FBXO8, FCHSD1, FDFT1, FEZ2, FGD6, FGFR1OP2, FGFR4, FHIP1B, FHIP2B, FIBP, FIP1L1, FKBP15, FLII, FLNA, FLNB, FLOT1, FNDC3A, FOCAD, FOS, FOXA1, FOXJ3, FOXK1, FOXQ1, FRA10AC1, FRG1, FRMD8, FRS2, FTSJ3, FUBP3, FUCA1, FURIN, FXYD5, FYN, FYTTD1, G3BP2, GAA, GAB1, GABARAPL1, GADD45B, GADD45GIP1, GAK, GALC, GALNT1, GALNT3, GALNT6, GART, GAS2L1, GBA2, GBE1, GBF1, GBP3, GCAT, GCC2, GCN1, GDF15, GDPD5, GGA1, GGCX, GGH, GGNBP2, GGT1, GHITM, GIGYF1, GIGYF2, GLB1, GLG1, GLRX3, GLTP, GLYR1, GM2A, GMFB, GMPR2, GNAS, GNL3, GOLGA1, GOLGA3, GOLGA4, GOLGA5, GOLT1B, GOT2, GPANK1, GPC1, GPN2, GPR108, GPR35, GPRC5A, GPRIN2, GPX1, GPX4, GRB7, GRHL3, GRHPR, GSE1, GSPT1, GSTM4, GSTO1, GTF2F1, GTF2IRD1, GTF3C1, GTF3C3, GUSB, GYG1, H2AX, HADH, HADHA, HADHB, HAPSTR1, HARS1, HARS2, HCFC1, HDAC5, HDGF, HDLBP, HEATR1, HECTD1, HELZ, HELZ2, HEMK1, HERPUD1, HEXB, HIBADH, HIBCH, HID1, HINT3, HIPK3, HJURP, HK2, HLA-A, HLA-B, HLA-C, HLA-E, HLA-F, HLA-G, HM13, HMGA1, HMGCR, HMGCS1, HMGXB3, HNF4A, HNRNPA2B1, HNRNPC, HNRNPD, HNRNPDL, HNRNPF, HNRNPH2, HNRNPH3, HNRNPU, HNRNPUL1, HOMER1, HOXB7, HPF1, HPS4, HPS5, HS1BP3, HSBP1L1, HSDL1, HSF1, HSP90AA1, HSP90B1, HSPA8, HSPH1, HTATIP2, HUS1, HYOU1, IARS1, IARS2, ICAM3, ICE1, ID2, ID3, IDH1, IER3, IFIH1, IFITM2, IFNAR1, IGF2R, IGHMBP2, IKBIP, IL17RC, ILF3, IMMT, IMP4, IMPACT, INAFM1, INAVA, INF2, INPP1, INPP5A, INTS1, INTS11, INTS4, IP6K2, IQGAP3, IRAK1, IREB2, IRF6, IRF7, IRS1, ISG15, ITCH, ITGA3, ITGB5, ITM2B, ITPR3, ITPRID2, ITSN2, JMJD1C, JMY, JTB, JUP, KANSL1, KANSL2, KARS1, KAT2A, KATNA1, KCTD20, KCTD3, KDELR3, KDF1, KDM3A, KDM4B, KDM5C, KDM6B, KEAP1, KGD4, KHNYN, KHSRP, KIAA1143, KIAA1671, KIF1C, KIF5B, KIFC1, KIFC3, KIT, KLC3, KLC4, KLHL12, KLK1, KLK10, KMT5B, KNSTRN, KPNA1, KPNB1, KRABD5, KRI1, KRT13, KRT15, KRT19, KRT8, KRT80, KYAT1, KYAT3, LAD1, LAMA3, LAMA5, LAMB1, LAMB2, LAMB3, LAMC1, LAMC2, LARP1, LARP4, LARS1, LATS2, LBR, LCA5, LCMT1, LCOR, LDAF1, LDLR, LDLRAP1, LEMD3, LENG8, LETM1, LGALS1, LGALS3, LGALS3BP, LGALS8, LGR4, LHPP, LIMA1, LIMCH1, LIMS1, LINS1, LIPA, LIPG, LIPH, LLGL1, LLGL2, LMAN1, LMBRD1, LMF2, LMNA, LMNB2, LMO7, LONP1, LONRF1, LPCAT2, LRCH1, LRP10, LRP8, LRRC40, LRRC59, LRRC8A, LRRFIP1, LRRFIP2, LRSAM1, LSM12, LSR, LSS, LTN1, LUC7L3, LUZP1, LYAR, LYPLAL1, LYSMD3, LZTR1, MACF1, MAD1L1, MAD2L2, MAGED2, MAGEF1, MAMDC4, MAN1A1, MAN1B1, MAN2A1, MAN2B1, MANBA, MAP1S, MAP2K7, MAP3K1, MAP3K7, MAP3K9, MAP4, MAP4K3, MAP4K4, MAP4K5, MAP7, MAP7D1, MAPK7, MAPK9, MAPKAPK2, MAPKAPK5, MARCHF5, MARCHF6, MARCHF7, MARK3, MAT2B, MATR3, MBD1, MBD2, MBIP, MCM3AP, MCM7, MCPH1, MCRIP2, MCUB, ME1, MEAK7, MECP2, MED10, MED15, MED16, MED18, MED24, MEN1, MEPCE, MET, METTL21A, METTL22, METTL25B, METTL3, METTL4, MEX3C, MFGE8, MFHAS1, MGAT1, MGAT5, MGMT, MIA3, MIB2, MICAL1, MICB, MIDEAS, MIER1, MIER2, MINDY1, MINK1, MISP, MKI67, MKNK1, MKNK2, MKRN1, MLF1, MLLT3, MLPH, MLX, MMADHC, MMP14, MMS19, MMUT, MON1B, MORF4L2, MOV10, MPHOSPH10, MPHOSPH6, MPI, MPRIP, MPST, MPZL1, MROH1, MROH6, MRPL18, MRPL20, MRPL23, MRPL28, MRPL35, MRPL37, MRPL39, MRPL45, MRPL51, MRPL52, MRPL9, MRPS27, MRPS31, MRPS5, MRS2, MSH3, MSRB2, MST1R, MSX2, MT-ATP6, MT-CO2, MT-CO3, MT-CYB, MT-ND1, MT-ND2, MT-ND4, MT-ND5, MT2A, MTA2, MTCH2, MTF2, MTHFD1, MTIF2, MTREX, MUC13, MUL1, MUS81, MVD, MVP, MYBBP1A, MYEOV, MYG1, MYH14, MYH9, MYLIP, MYO10, MYO18A, MYO1C, MYO1E, MYO5B, MYO6, MYO9B, MYOF, MYSM1, NAA15, NAA20, NAA25, NAA38, NABP2, NACA, NAMPT, NAPG, NARS2, NAT10, NAXE, NBAS, NBN, NBR1, NCAPD2, NCAPG, NCDN, NCKAP1, NCLN, NCOA7, NCOR1, NCOR2, NCSTN, NDEL1, NDUFA6, NDUFB5, NDUFS1, NDUFS4, NDUFS7, NECAP1, NEK2, NELFA, NELFB, NELFE, NEMF, NEURL4, NF1, NFE2L1, NFIC, NFKBIA, NFKBIL1, NFX1, NGDN, NIBAN2, NIF3L1, NIN, NIPA2, NIPBL, NISCH, NLE1, NLRP2, NME3, NOB1, NOC2L, NOLC1, NOM1, NOMO1, NOMO2, NONO, NOP56, NOSIP, NOTCH2, NPC1, NPC2, NPDC1, NPEPPS, NPLOC4, NPM1, NPRL2, NPRL3, NQO1, NQO2, NR1D1, NR1D2, NR1H2, NR4A1, NRDC, NRP1, NSD2, NSFL1C, NSL1, NSMCE1, NSUN2, NSUN4, NT5C3B, NT5DC2, NTAQ1, NUB1, NUCB1, NUCB2, NUCKS1, NUCLEOLIN, NUDCD1, NUDCD3, NUDT2, NUDT22, NUFIP2, NUMA1, NUP153, NUP205, NUP210, NUP54, NUP58, NUP85, NUP98, NUSAP1, NUTF2, NXN, OAF, OAT, OCIAD2, ODF2, ODR4, OGA, OGFR, OLA1, OLR1, OPTN, ORAI1, ORC5, OSBP, OSBPL2, OSBPL5, OSBPL8, OSBPL9, OSER1, OSGIN1, OSGIN2, OTUD3, OXA1L, OXNAD1, P3H1, P4HA1, P4HA2, P4HB, PABPC1, PAFAH1B3, PAICS, PAIP1, PAK1, PALD1, PAN2, PANK4, PANX1, PAPOLA, PAPSS2, PARD3, PARK7, PARL, PARP10, PARP2, PATJ, PBX2, PCGF1, PCGF2, PCID2, PCIF1, PCM1, PCMT1, PCNP, PCNX3, PCNX4, PCYT2, PDAP1, PDCD11, PDCD4, PDCD6IP, PDE4DIP, PDHX, PDIA3, PDIA4, PDLIM5, PDLIM7, PDS5A, PDXDC1, PEMT, PER1, PES1, PEX16, PEX2, PEX5, PFDN4, PFKL, PFKP, PGAP6, PGD, PGGHG, PHACTR4, PHF1, PHF23, PHF3, PHF8, PHLDB2, PHPT1, PHRF1, PI4KB, PIAS4, PIBF1, PIEZO1, PIGT, PIH1D1, PIK3C2A, PIK3CB, PIKFYVE, PIM3, PITPNM1, PITRM1, PITX1, PJA2, PKM, PKP2, PLCD3, PLCG1, PLD2, PLEC, PLEKHA1, PLEKHB2, PLEKHF2, PLEKHG3, PLEKHG5, PLEKHG6, PLGRKT, PLIN3, PLOD3, PLPBP, PLPP2, PLRG1, PLS1, PLS3, PLXNA3, PLXNB2, PML, PNISR, PNN, PNP, PNPLA6, POC1B, PODXL, POLD2, POLDIP2, POLDIP3, POLE3, POLE4, POLG, POLR1E, POLR2A, POLR2B, POLR2E, POLR2G, POLR2J, POLR3A, POLRMT, POMGNT1, POMP, PON2, PPARG, PPCS, PPFIBP1, PPIG, PPL, PPM1G, PPP1R12A, PPP1R15A, PPP1R26, PPP1R7, PPP2R1A, PPP2R2A, PPP2R2D, PPP2R5D, PPP4R1, PPP4R2, PPP4R3A, PPP4R3B, PPP5C, PPP6R3, PRAG1, PRCC, PRDX5, PRDX6, PRELID3B, PREP, PRIM2, PRKAR2A, PRKCZ, PRKD2, PRKD3, PRMT1, PRMT2IP, PRMT3, PROS1, PRPF38B, PRPF4, PRPF40A, PRPSAP2, PRR11, PRR14, PRRC2A, PRRC2B, PRRC2C, PRSS23, PSAP, PSMA7, PSMB1, PSMB4, PSMB7, PSMB9, PSMC6, PSMD11, PSMD4, PSMD6, PSMD7, PSME2, PSME4, PSMF1, PSMG2, PSPC1, PSPH, PSTK, PTBP1, PTBP3, PTCD3, PTGFRN, PTPN1, PTPN12, PTPN2, PTPN23, PTPRF, PTPRU, PTTG1, PTTG1IP, PWP1, PWP2, PWWP2B, PXN, PYCR1, QPRT, QSOX1, R3HCC1, R3HCC1L, R3HDM4, RAB11FIP1, RAB14, RAB17, RAB3IP, RABGAP1, RABL6, RACGAP1, RAD17, RAD23A, RAI1, RALA, RALGPS2, RALY, RAN, RANBP2, RANBP3, RANBP9, RANGAP1, RARS1, RASD1, RASSF9, RAVER1, RB1CC1, RBIS, RBL2, RBM10, RBM19, RBM25, RBM26, RBM3, RBM33, RBM39, RBM47, RBM6, RBMS2, RBMX, RBSN, RC3H2, REEP4, REEP5, RELT, RER1, RERE, RETREG2, RETSAT, REXO1, RFNG, RGL3, RGP1, RGPD2, RGS16, RHBDD1, RHEB, RHOA, RHOB, RHOD, RHOT2, RHOV, RIC8A, RICTOR, RIF1, RINT1, RIPK2, RIT1, RLF, RLIG1, RMDN3, RND3, RNF111, RNF126, RNF138, RNF139, RNF149, RNF40, RNF44, RNH1, RNMT, RO60, ROCK1, RPAP1, RPAP2, RPF1, RPL10, RPL10A, RPL11, RPL12, RPL13, RPL13A, RPL14, RPL19, RPL22, RPL24, RPL37, RPL4, RPL6, RPLP0, RPLP2, RPN1, RPN2, RPRD1A, RPS15A, RPS17, RPS19, RPS20, RPS24, RPS25, RPS3A, RPS6KA1, RPS6KA4, RPS6KC1, RPS7, RPSA, RPUSD4, RRBP1, RREB1, RRM2, RRP12, RRP1B, RRP7A, RSF1, RSL1D1, RSPRY1, RSRP1, RTN3, RTN4R, RUSC1, RUSF1, RWDD4, RXRA, RYBP, SACK1H, SACM1L, SAFB, SAMD4A, SAMM50, SAP30BP, SART1, SAT1, SATB2, SAV1, SBF1, SBNO1, SBNO2, SC5D, SCAF1, SCAF11, SCAF8, SCAMP1, SCARB2, SCD, SCG5, SCNN1A, SCRIB, SCRN2, SDC1, SDC4, SDCBP2, SDE2, SDF4, SDHA, SDHAF1, SDR39U1, SEC13, SEC14L1, SEC23A, SEC23B, SEC23IP, SEC24A, SEC24D, SEC31A, SEC62, SEC63, SEH1L, SELENON, SELENOW, SEMA3F, SEMA4B, SEMA4D, SENP2, SENP6, SEPTIN7, SEPTIN9, SERINC2, SERPINB5, SERPINB8, SERPINH1, SERTAD1, SERTAD2, SET, SETX, SEZ6L2, SF1, SF3B1, SF3B2, SF3B4, SFSWAP, SFXN3, SGSH, SGSM3, SGTB, SH2D3A, SH3BP4, SH3GLB2, SH3RF2, SH3YL1, SHC1, SHFL, SHISA4, SHMT1, SHROOM3, SINHCAF, SIRAL2, SIRT6, SKIC2, SKIL, SLC12A4, SLC12A7, SLC16A1, SLC16A4, SLC17A5, SLC20A1, SLC25A1, SLC25A22, SLC25A23, SLC25A26, SLC25A3, SLC25A33, SLC25A37, SLC25A5, SLC2A1, SLC2A4RG, SLC30A9, SLC37A1, SLC37A3, SLC39A11, SLC39A13, SLC39A6, SLC3A2, SLC41A3, SLC44A2, SLC44A4, SLC4A1AP, SLC66A2, SLC67A1, SLC7A11, SLC9A1, SLC9D1, SLCO4A1, SLK, SLU7, SLX9, SMAD3, SMC5, SMG1, SMG7, SMIM29, SMPD1, SMTN, SMURF2, SMYD2, SMYD3, SMYD5, SNAP47, SNAPC2, SNRNP200, SNRNP48, SNRNP70, SNRPB, SNX1, SNX13, SNX14, SNX18, SNX4, SOD2, SON, SORBS3, SORL1, SOX13, SP1, SP140L, SPAG9, SPATA20, SPATS2L, SPCS1, SPEN, SPIDR, SPIN1, SPINT1, SPIRE1, SPOP, SPRED1, SPRED2, SPRY2, SPTAN1, SPTBN1, SPTLC2, SPTY2D1, SQSTM1, SREBF1, SREBF2, SREK1IP1, SRF, SRGAP2, SRP14, SRP68, SRPRA, SRPRB, SRRD, SRRM1, SRRM2, SRRT, SRSF3, SRSF4, SRSF9, SSR1, SSRP1, SSX2IP, ST13, ST3GAL5, STAM2, STAMBP, STARD3, STAT6, STAU1, STAU2, STK11IP, STK24, STK26, STK32C, STK40, STN1, STRAP, STRN3, STT3B, STX10, STX8, STXBP2, SUCLA2, SUCLG2, SUCO, SUGP2, SUMF2, SUN1, SUPT16H, SURF1, SURF6, SUZ12, SWAP70, SYMPK, SYNCRIP, SYVN1, TACC1, TACC3, TACSTD2, TADA2B, TADA3, TAF10, TAF13, TAF1B, TAF3, TARS1, TASOR2, TBC1D17, TBC1D2, TBC1D22A, TBC1D23, TBC1D25, TBC1D5, TBK1, TBL3, TBX3, TC2N, TCF25, TCF3, TCIRG1, TCOF1, TCP1, TENT5A, TFB1M, TFDP1, TFG, TGDS, TGFBI, TGFBR2, TGOLN2, TGS1, THAP4, THAP7, THOC2, THOC3, THOC5, THRAP3, TICAM1, TIMM22, TIMM23, TIMM44, TIMMDC1, TINAGL1, TINF2, TIPIN, TJP1, TJP2, TJP3, TKT, TLN1, TLNRD1, TM7SF2, TM9SF3, TMC4, TMC5, TMCC1, TMCO1, TMED2, TMED5, TMED9, TMEM106B, TMEM106C, TMEM120A, TMEM129, TMEM135, TMEM14A, TMEM165, TMEM18, TMEM183A, TMEM184C, TMEM214, TMEM216, TMEM245, TMEM259, TMEM39A, TMEM41B, TMEM45B, TMEM63B, TMEM70, TMEM81, TMEM87A, TMEM9, TMPO, TMUB2, TMX1, TNFRSF10A, TNFRSF10B, TNFRSF10D, TNFRSF12A, TNIP1, TNPO1, TNRC18, TNS3, TNS4, TOLLIP, TOM1, TOMM40, TOP2A, TOP2B, TOP3A, TOPBP1, TOR1AIP1, TOX4, TP53, TP53BP1, TPCN1, TPI1, TPP1, TPP2, TPR, TPX2, TRA2A, TRAF7, TRAPPC12, TRAPPC2L, TRAPPC8, TRIM15, TRIM25, TRIM33, TRIM35, TRIM37, TRIM5, TRIP12, TRIP4, TRMT10C, TRMT13, TRMT2A, TRNT1, TROAP, TRPC4AP, TRPM4, TRPM7, TRPT1, TSEN54, TSG101, TSKU, TSLIG3A, TSPAN1, TSPAN8, TSPO, TSR1, TSSC4, TTC17, TTC3, TTC9, TTLL12, TTYH3, TUBA4A, TUBB6, TUBG2, TUBGCP6, TVP23B, TWF1, TXLNA, TXN, TXNDC11, TXNDC17, TXNIP, TYK2, U2SURP, UBA6, UBAP1, UBAP2, UBAP2L, UBASH3B, UBB, UBC, UBE2C, UBE2D2, UBE2J1, UBE2L3, UBE2M, UBE2O, UBE2Q1, UBE2V2, UBL4A, UBQLN1, UBQLN4, UBR4, UBR5, UBTF, UBXN6, UCKL1, UFL1, UGDH, UGGT2, UGT8, ULK1, UMPS, UPF1, UPF2, UQCRB, URB1, USE1, USF2, USO1, USP10, USP15, USP16, USP19, USP22, USP33, USP34, USP36, USP45, USP48, USP53, USP7, USP8, USP9Y, UTP25, UTP6, VAT1, VBP1, VCF1, VCL, VCP, VEGFA, VEZF1, VGLL4, VILL, VPS18, VPS25, VPS26B, VPS33B, VPS35, VPS37B, VRK2, VWDE, WASHC4, WBP11, WDFY1, WDR1, WDR13, WDR18, WDR36, WDR46, WDR55, WDR75, WDSUB1, WFS1, WHRN, WIPF2, WNK1, WSB1, XAB2, XIAP, XPC, XPO1, XPO6, XPOT, XRCC1, XRRA1, YAP1, YEATS2, YIF1A, YIPF2, YME1L1, YPEL5, YTHDF1, YTHDF2, ZBED11, ZBTB21, ZBTB33, ZBTB35, ZBTB43, ZC3H11A, ZC3H13, ZC3H15, ZC3H7A, ZC3HAV1, ZCCHC10, ZCCHC7, ZDHHC12, ZFC3H1, ZFP36, ZFR, ZFYVE19, ZGPAT, ZMYM2, ZNF142, ZNF143, ZNF185, ZNF217, ZNF24, ZNF335, ZNF354B, ZNF480, ZNF513, ZNF558, ZNF598, ZNF638, ZNF668, ZNF687, ZNF692, ZNF768, ZNF800, ZP3, ZPR1, ZRANB2, ZSWIM8, ZUP1, ZYX
